Paper: PMC12537425
Gene lists read by software from the paper's tables and supplementary files (Rummagene). Names were converted to human gene symbols, whatever the organism studied; row order is not kept.

Column: Table2.xlsx-Sheet1-Gene
Genes (478): A2M, ABCC2, ABCD3, ACAD9, ACD, ACOX2, ACTB, ACTG1, ADAM9, ADCY1, ADCY2, ADCY3, ADCY4, ADCY5, ADCY6, ADCY7, ADCY8, ADCY9, ADK, ADORA2A, AGA, AGGF1, AHCY, AKR1D1, AKT1, AKT2, AKT3, ALDOB, ALG12, ALG13, ALG2, ALG6, ALG8, AMACR, ANG, ANK1, ANO6, ANXA1, APBB1IP, APOA1, APOC1, APOC2, APOC3, APOH, ARF4, ARHGAP35, ARHGEF1, ARHGEF12, ATP6V0A2, ATP6V1A, ATP6V1E1, B4GALT1, BCOR, BDKRB1, BDKRB2, BMP1, BRAF, BTK, C1QA, C1QB, C1QC, C1R, C1S, C2, C3, C3AR1, C4A, C4B, C4BPA, C4BPB, C5, C5AR1, C6, C7, C8A, C8B, C8G, C9, CACNA1S, CAPN2, CAPN5, CASP9, CBL, CD36, CD40LG, CD46, CD55, CD59, CD9, CDH5, CFB, CFD, CFH, CFHR1, CFHR2, CFHR3, CFHR4, CFHR5, CFI, CLPB, CLU, COG2, COG4, COG8, COL1A1, COL1A2, COL3A1, COL4A1, COL4A2, COL4A3, COL4A4, COL4A5, COL4A6, COMP, COX16, CPB2, CPN1, CPQ, CR1, CR1L, CR2, CRIP2, CSRP1, CTC1, CTSB, CTSE, CTSH, CTSK, CTSO, CTSV, CYP7B1, DCT, DDOST, DKC1, DLD, DPAGT1, DPM1, DPM2, DPP4, DUSP14, DUSP6, EFL1, ENTPD1, EPB42, F10, F11, F12, F13A1, F13B, F2, F2R, F2RL2, F2RL3, F3, F5, F7, F8, F9, FAH, FBLN1, FBN1, FCER1G, FCGR2A, FERMT3, FGA, FGB, FGG, FIP1L1, FLNA, FN1, FOCAD, FOXP2, FURIN, FYN, GALT, GATA2, GATA6, GDA, GFI1B, GGCX, GNA12, GNA13, GNA14, GNAI1, GNAI2, GNAI3, GNAQ, GNAS, GNB2, GNE, GNG12, GP1BA, GP1BB, GP5, GP6, GP9, GPR35, GSN, GUCY1A1, GUCY1A2, GUCY1B1, HADH, HAVCR2, HBB, HLA-DQA1, HLA-DQB1, HMGCL, HMGCS2, HNF4A, HPN, HRG, HSD17B10, HSD3B7, HTRA1, IDH1, IDH2, IKZF5, IRF2BP2, ISCU, ITGA2, ITGA2B, ITGAM, ITGAX, ITGB1, ITGB2, ITGB3, ITIH1, ITPR1, ITPR2, ITPR3, JMJD7-PLA2G4B, KLF7, KLK8, KLKB1, KNG1, KRAS, L3MBTL4, LAMP2, LARS1, LCP2, LEFTY2, LGMN, LMAN1, LRP1, LRPPRC, LTA4H, LYN, LYST, LZTR1, MAFF, MAP2K1, MAPK1, MAPK11, MAPK12, MAPK13, MAPK14, MAPK3, MASP1, MASP2, MBL2, MCFD2, MCM10, MEP1A, MGAT2, MICOS13, MMP1, MMP10, MMP11, MMP14, MMP15, MMP2, MMP3, MMP7, MMP8, MMP9, MMRN1, MPDU1, MPI, MRAS, MSRB2, MST1, MTTP, MYD88, MYL12A, MYL12B, MYLK, MYLK2, MYLK3, MYLK4, NABP1, NBAS, NBEAL2, NGLY1, NHP2, NLRC4, NOP10, NOS3, NPM1, NR1H4, NRAS, NUMA1, OLR1, ORAI1, OSTM1, OTC, P2RX1, P2RY1, P2RY12, PABPC4, PARN, PDGFB, PECAM1, PEF1, PET100, PEX1, PEX10, PEX11B, PEX12, PEX13, PEX14, PEX16, PEX19, PEX2, PEX26, PEX3, PEX5, PEX6, PF4, PGM1, PIK3CA, PIK3CB, PIK3CD, PIK3CG, PIK3R1, PIK3R2, PIK3R3, PIK3R5, PIK3R6, PLA2G4A, PLA2G4B, PLA2G4C, PLA2G4D, PLA2G4E, PLA2G4F, PLAT, PLAU, PLAUR, PLCB1, PLCB2, PLCB3, PLCB4, PLCG2, PLEK, PLG, PLOD3, PML, PMM2, PPP1CA, PPP1CB, PPP1CC, PPP1R12A, PREP, PRF1, PRKACA, PRKACB, PRKACG, PRKAR1A, PRKCI, PRKCZ, PRKG1, PRKG2, PROC, PROCR, PROS1, PROZ, PRSS23, PTGIR, PTGS1, PTH1R, PTPN11, RABIF, RAC1, RAF1, RAP1A, RAP1B, RAPGEF3, RARA, RASA2, RASGRP1, RASGRP2, RBM8A, RFT1, RGN, RHOA, RINT1, RIT1, ROCK1, ROCK2, RRAS, RRAS2, RTEL1, RYR1, S100A1, S100A13, SEMA4D, SERAC1, SERPINA1, SERPINA5, SERPINB2, SERPINC1, SERPIND1, SERPINE1, SERPINE2, SERPINF2, SERPING1, SH2B2, SHOC2, SIRT2, SLC25A13, SLC25A15, SLC30A10, SLC37A4, SLC4A1, SLC7A7, SNAP23, SOS1, SOS2, SPARC, SPRED2, SPTA1, SPTB, SRC, SRD5A3, SSR4, STAT2, STAT3, STAT5B, STIM1, STX11, STXBP2, SYK, TBL1XR1, TBXA2R, TBXAS1, TCF4, TEK, TERT, TF, TFPI, TFPI2, THBD, THBS1, TIMP1, TIMP3, TINF2, TLN1, TLN2, TMPRSS6, TNFRSF9, TRMU, TYMS, UNC13D, UQCRFS1, USB1, USP11, VAMP8, VASP, VKORC1, VPS33A, VPS33B, VSIG4, VTN, VWF, WAS, WDR1, WRAP53, XIAP, ZBTB16
